Paper: PMC3137886
Gene lists read by software from the paper's tables and supplementary files (Rummagene). Names were converted to human gene symbols, whatever the organism studied; row order is not kept.

Column: v1.xml-Table_1-Gene_symbol
Genes (31): A2M AKR1D1 ASCL1 BDNF CALB2 CHODL DACT2 DNER FGF3 FGFBP1 FGFRL1 FZD8 GPR22 GREM2 HES5 HEY1 IRX2 KCNJ2 LFNG LRP11 MMP13 OSTN OTOF PTN PTPRZ1 RSPO2 RSPO3 SPP1 SPTBN5 TMC2 TMCC2
